Paper: PMC10549772
Source: Rummagene, which extracts columns of genes from supplementary tables. Genes are given as human symbols even where the study used another organism, and not in the table's order.

Column: oncotarget-14-28518-s005.xlsx-Supplementary_Table_4-Unnamed_1
Genes (28): FANCC, CHEK2, BLM, FANCL, TSC2, SDHB, FANCD2, FANCM, SLX4, TSC1, PTCH1, ERCC2, ATM, BRIP1, DICER1, MSH2, APC, WRN, PMS2, RHBDF2, ERCC3, VHL, EXT2, NSD1, ERCC4, MLH1, CEBPA, FANCA

Column: oncotarget-14-28518-s003.docx-0-Gene
Genes (7): BRCA2, TSC2, MSH6, RET, ERCC2, WRN, EZH2

Column: oncotarget-14-28518-s004.xlsx-Supplementary_Table_3-Unnamed_1
Genes (53): BRIP1, FANCD2, FANCC, FANCL, FANCA, ERCC3, BLM, ALK, TSC1, EXT2, PRF1, RAD51C, ERCC4, CDKN2A, STK11, RB1, MET, XPC, TSC2, EPCAM, MLH1, SDHB, RET, FANCM, CEP57, RHBDF2, ERCC2, DIS3L2, FANCB, BRCA1, CDH1, PMS2, DICER1, NF2, NBN, ATM, WRN, BRCA2, PTCH1, HNF1A, SLX4, FANCE, CHEK2, CEBPA, VHL, APC, PALB2, NSD1, MSH6, TP53, GPC3, MSH2, FANCI

Column: oncotarget-14-28518-s002.docx-0-Gene
Genes (13): PMS1, XPA, ATM, NBN, FANCM, PALB2, BLM, BRCA2, CHEK2, TP53, BRCA1, SDHB, PMS2
